Paper: PMC9585591
Source: Rummagene, which extracts columns of genes from supplementary tables. Genes are given as human symbols even where the study used another organism, and not in the table's order.

Column: ja2c06827_si_002.xlsx-M2_macrophages-Unnamed_2
Caption: ja2c06827_si_002.xlsx
Genes (175): DECR1, LDHA, HSP90AA1, SRPRB, FTH1, TPI1, SCAMP2, SRSF1, CNBP, ATP5F1A, S100A11, ACTA1, LAMP1, TUBB, SRSF2, ERAP1, TALDO1, DHRS1, ACTR2, PLIN3, RPS27A, H4C1, ARPC3, LIMS1, S100A6, PGK1, GNS, GSTO1, ANXA2, KRT10, LUZP2, ARPC4, TFRC, H1-6, NCF2, HSD17B4, SQOR, KRT2, EEF2, ACTB, CSTB, PDIA4, ACSL1, GSN, CSRP1, VDAC1, ZYX, PEBP1, CAT, RAB10, SOD2, SRSF3, FUCA1, ALDH1A1, FCER1G, TKT, GM2A, HBA1, CTSB, PEPD, HSPA5, GNAI2, ALDH2, PSAP, CLTC, MCCC1, ENO1, CTSD, MYH9, DCD, RNH1, GRN, LAP3, DHRS4, GPI, ECH1, CAPZB, RAB7A, AGPS, RHOA, KRT9, CTSS, ANXA5, KRT14, HGS, LASP1, HM13, ITGB2, PRKCSH, GAPDH, TYMP, VDAC2, P4HB, PC, RPN1, PFN1, RPS12, SAMHD1, H1-4, STIP1, CTSZ, H2BC12, BCAP31, HADHA, POTEE, IDH2, PCBP1, ACADM, LGALS3, TRIM25, EPHX1, ARF3, TES, KRT1, HSD17B11, PGD, SCP2, SCCPDH, HSPA8, HSP90B1, TBXAS1, SNX5, WDFY1, EEF1A1, HSD3B7, PDIA3, S100A4, SDHB, IQGAP1, PLIN2, IDH1, EEA1, CALR, RAB35, SRSF7, YWHAZ, CAP1, MSN, CERS2, VIM, TMT1A, S100A9, TAGLN2, ERO1A, S100A8, ASAH1, RAB5C, PRDX1, PPIB, BLVRB, H3C1, CAPG, HSP90AB1, VAT1, FHL1, HLA-DRB1, ANXA1, LCP1, PKM, RUFY1, CYCS, H2AC4, TMEM33, SLC25A5, LPXN, ALDOA, PCCA, FABP5, IFI30, APOL2, ARPC1B, RAC2, NCEH1, PTGR1, CFL1

Column: ja2c06827.nxml--Gene_name
Caption: mainly found in organelles in lipid metabolism, such as the endoplasmic reticulum and mitochondria (**Table 1**)  List of all Proteins Significantly UV-Enriched by Probe 5 and Their Probe SpecificityHSD3B7ERAP1PTGR1DHRS4DECR1FABP5IDH1SQORALDH1A1ALDH2RAB1CPLIN2APOL2PLIN3VDAC2SCAMP2HSD17B11METTL7A
Genes (18): APOL2, DHRS4, FABP5, HSD17B11, TMT1A, PTGR1, RAB35, SQOR, DECR1, ERAP1, ALDH2, HSD3B7, SCAMP2, PLIN3, IDH1, PLIN2, VDAC2, ALDH1A1
